Paper: PMC10972863
Source: Rummagene, which extracts columns of genes from supplementary tables. Genes are given as human symbols even where the study used another organism, and not in the table's order.

Column: Table_1.xlsx-Table_S14-Unnamed_4
Genes (183): ADCY3, ADCY9, AGBL2, ALDOA, AMIGO3, ANAPC4, ANKDD1B, APOBR, APOE, ASPHD1, ATP2A1, ATXN2, ATXN2L, BCDIN3D, BCKDK, BCL7C, BDNF, C12orf42, C1QTNF4, CADM2, CAMKV, CCDC146, CCDC85B, CCDC92, CDHR4, CELF1, CENPO, CERT1, CFL1, CLEC16A, CLIP1, CLN3, COBLL1, COL4A2, CRTC1, CTF1, CTSW, DENND1B, DGKG, DNAH10, DNAJB4, DNAJC27, DNMT3A, DOC2A, EFEMP2, EFR3B, ETV5, EYA2, FAIM2, FAM180B, FBXL19, FGL2, FHIT, FIBP, FIMP1, FNBP4, FOSL1, FTO, GDPD3, GGNBP2, GIPC2, GIPR, GMPPB, GRID2IP, HIRIP3, HOXC6, HOXC8, HOXC9, HSD3B7, IL27, INO80E, IP6K1, IPO9, KAT8, KBTBD4, KCTD13, KLF16, KNTC1, LARGE1, LGR4, LIN7C, LINGO2, LMOD1, LRFN2, MACROD1, MAD1L1, MAP2K5, MAPK3, MC4R, MIGA1, MON1A, MST1R, MTCH2, MUS81, MYBPC3, NAALADL2, NAV1, NCKAP5L, NCOA1, NDUFS3, NEGR1, NLGN2, NPC1, NPIPB6, NPIPB7, NPIPB8, NUP160, NUPR1, OR4N2, ORAI3, PATJ, PEPD, POC5, POLK, POMC, PPP4C, PRKD1, PRSS36, PRSS53, PRSS8, PSMC3, PTGFR, PTPMT1, PTRHD1, QPCTL, RABEP2, RANBP17, RAPSN, RBM5, RBM6, REXO1, RFLNA, RGS12, RMC1, RNF123, RSPO3, SAXO2, SBK1, SEC16B, SEMA3F, SETD1A, SGCD, SGF29, SH2B1, SHISA4, SKAP1, SKOR1, SLC39A13, SLC39A8, SNX32, SPI1, SSH2, STX1B, STX4, STYXL1, SULT1A1, SULT1A2, TAOK2, TBX6, TFAP2B, TLCD3B, TMEM219, TMEM25, TMEM256, TOMM40, TRAIP, TRIM66, TTC36, TUFM, UBA7, UBE2E2, UNC79, VEGFA, VKORC1, XKR6, YPEL3, ZC3H12C, ZCCHC4, ZCCHC8, ZNF646, ZNF664, ZNF668, ZZZ3

Column: Table_1.xlsx-Table_S15-Unnamed_1
Genes (258): AAGAB, ABCB9, ABHD15, ACP2, ADCY3, AKIP1, AKTIP, ALDH2, AMT, ANAPC4, ANKDD1B, ANXA11, AP3B2, AP5B1, APEH, APOBR, ARF3, ARMC5, ATP2A1, ATP8B3, BANF1, BCKDK, BCL7C, BLK, BLMH, BTBD7, C15orf61, C1QTNF4, CACNA2D2, CACUL1, CALCRL, CALML4, CAPN1, CATSPER1, CCDC71, CCDC88B, CCDC92, CCNL1, CCS, CDIPT, CDK5RAP3, CEBPA, CEBPG, CFAP119, CFL1, CLN3, CLN6, CORO1A, CORO6, CPD, CTSB, CTSF, CTSW, DAG1, DCTPP1, DDB2, DENND1B, DENND5A, DLEU7, DNAJC27, DNMT3A, DTX2, EBPL, ECHDC1, EFCAB5, EFEMP2, EFL1, EIF2B1, EIF3C, EIF3CL, ETV5, EYA2, FAM167A, FBXO46, FDFT1, FIBP, FNBP4, FUBP1, GDPD3, GIT1, GORAB, GPX1, GRK4, GSAP, HCAR1, HCAR3, HEMK1, HMGCR, HOXB2, HOXB3, HOXB4, HP, HSD3B7, HYAL3, IL27, INKA1, INO80E, IPO9, ITGAD, ITGAL, ITGAM, ITGAX, KAT8, KCTD13, KDELR2, KL, KLHDC8B, KLHL26, KPNA3, L1TD1, LGR4, LIN7C, LRFN2, LRRC25, LRRC46, LTBP3, LYPLAL1, MAD1L1, MADD, MAP2K5, MAP3K11, MAPK3, MAPKAPK3, MEF2C, MLXIP, MON1A, MRM2, MSRA, MTCH2, MTMR9, MUS81, MVP, MYBPC3, N4BP2L2, NAA25, NAA80, NCKAP5L, NCOA1, NECTIN2, NEGR1, NEIL2, NEXN, NLGN2, NPC1, NPIPB12, NPIPB6, NR1H3, NUP160, NUTM2B, OLFM4, P4HTM, PATJ, PCNX3, PDS5B, PEX6, PHETA1, PHF11, PHKG2, PIAS1, PIGK, PLAC9, POC5, POMC, POMZP3, PPP4C, PRDX5, PRR14, PRSS36, PRSS53, PRXL2A, PSMC3, PTBP2, PTGFR, PTPMT1, PTPN12, PTPRJ, RANBP17, RAPSN, RBL2, RBM6, REX1BD, RGS12, RIC3, RILPL2, RIN1, RIOK3, RMC1, RNASEH2B, RNASEH2C, RNF146, RNF40, RNPEP, RPL27A, RPS6KA4, SART1, SAXO2, SBK1, SCRN2, SELL, SEPHS2, SETD1A, SF3B2, SGF29, SH2B1, SH2B3, SH3YL1, SKAP1, SKOR1, SLC22A4, SLC22A5, SLC35D4, SLC35G5, SLC39A8, SNRPD2, SNX11, SNX32, SPDYC, SPI1, SPNS1, SSH2, STK33, STX1B, STX4, SULT1A1, SULT1A2, TBC1D10B, TBKBP1, TBX6, TCTN1, TMEM116, TMEM18, TMEM41B, TOP6BL, TP53I3, TRAFD1, TRIM66, TRMT112, TUBA1C, TUFM, UBA52, UBA7, UBE2E2, UBR7, UBXN2A, VASP, VKORC1, WDR6, XKR6, XPO6, YPEL3, ZC3H12C, ZDHHC4, ZNF664, ZNF668, ZNF688, ZNF689, ZNF771, ZNF785
